Paper: PMC11041572
Gene lists read by software from the paper's tables and supplementary files (Rummagene). Names were converted to human gene symbols, whatever the organism studied; row order is not kept.

Column: jmg-2022-109099.nxml-Table_2-Gene_symbol
Genes (10): PCCB, SLC2A1, CACNA1A, SGCE, THAP1, KMT2B, PRKRA, GCH1, PRKN, ALDH5A1

Column: jmg-2022-109099.nxml-Table_3-Gene_symbol
Genes (10): PDF, DZIP3, TBC1D8, TBC1D32, CEP120, MCM4, CCNT1, ANGEL1, PNP, PRDM15
